Gene lists read by software from the paper's tables and supplementary files (Rummagene). Names were converted to human gene symbols, whatever the organism studied; row order is not kept.

Genes (5): KITLG, MARCHF6, RNF5, STUB1, SYVN1
Column: ijms-22-02078.nxml--E3_Ubiquitin_Ligases_Mammalian

Paper: PMC7923238
